Paper: PMC8446646
Gene lists read by software from the paper's tables and supplementary files (Rummagene). Names were converted to human gene symbols, whatever the organism studied; row order is not kept.

Column: Table_9.xlsx-S9A-Table_S9A_Follow-up_gene_expression_analysis_in_the_frontal_lobe_-_Phonology-related_genes_-_Broca_s_region_versus_premotor_region; Table_9.xlsx-S9B-Table_S9B_Follow-up_gene_expression_analysis_in_the_temporal_lobe_-_Phonology-related_genes_-_Wernicke_s_region_versus_fusiform_gyrus; Table_7.xlsx-S7D-Table_S7D_Literature_evaluation_-_Basic_annotation_of_the_21_phonology-related_genes; Table_7.xlsx-S7D-Unnamed_5; Table_7.xlsx-S7E-Table_S7E_Literature_evaluation_-_The_genetic_items_extracted_from_the_21_phonology-related_genes
Caption: found significantly higher expression levels in Broca’s region for CNTNAP2 (p = 0.001) and **D**  Follow-up gene expression analysis—Color genes—Broca’s region vs. Wernicke’s region  Click here for additional data file
Genes (20): NOP9 RIPOR2 RBFOX2 TUBGCP5 CYFIP1 ROBO1 ZNF385D NIPA1 FLNC ATP2C2 DNAAF4 DCDC2 MYO18B CMIP NIPA2 CCDC136 FOXP2 COL4A2 KIAA0319 CNTNAP2

Column: Table_9.xlsx-S9C-Table_S9C_Follow-up_gene_expression_analysis_-_Random_genes_-_Broca_s_region_versus_Wernicke_s_region; Table_6.XLSX-S6A-Unnamed_2
Genes (23): LENEP ASAH1 NPIPB4 OR5D13 ASPM SIGMAR1 GPS2 C8orf33 GREM1 GDF2 SHOC1 ELAVL2 LCE5A TNIP1 CBFB FBXW11 PTCD1 HTR3C CERKL FZD10 FNDC8 PACC1 KLHL34

Column: Table_9.xlsx-S9D-Table_S9D_Follow-up_gene_expression_analysis_-_Color_genes_-_Broca_s_region_versus_Wernicke_s_region; Table_6.XLSX-S6B-Table_S6B_Gene_expression_analysis_-_Color_genes_used_as_negative_control; Table_6.XLSX-S6B-Unnamed_2
Genes (14): VASH2 HERC2 SLC24A4 IRF4 SLC45A2 TYR RALY GSS MC1R ASIP OCA2 SLC24A5 BNC2 EIF2S2

Column: Table_7.xlsx-S7C-Table_S7C_Literature_evaluation_-_The_77_candidate_genes_from_the_remaining_71_research_articles
Caption: markers of each gene reported by the original study were extracted and summarized in **Supplementary Table 7E**  Literature evaluation—The genetic items extracted from the 21 phonology-related genes  Click here for additional data file
Genes (69): ANKK1 TUBGCP5 DOCK4 DIP2A SLC2A3 PCDH8 ATP7B FLNC S100B MMP7 PCNT MSI2 FOXP2 GCFC2 ATP2C2 NOP9 DRD2 DCDC2 MYO5B MRPL19 CNTNAP5 FGF18 DGKI ROBO1 GRN ZNF280D CCDC136 NKAIN3 TCF12 MAPT APP PDE7B COL4A2 PRMT2 APOE NKAIN2 CHRNA3 NDST4 NEDD4L MC5R ADGRL3 CYFIP1 MYO18B GRIK1 VEPH1 TNFRSF1B SPRY1 CEP63 GRIN2B NIPA2 KIAA0319L CMIP NIPA1 NRSN1 SETBP1 ZNF385D DNAH5 CYP19A1 SETDB2 RBFOX2 RSL24D1 CNTNAP2 OPA3 BDNF KIAA0319 DYM ITM2B RAB27A DRD4

Column: Table_6.XLSX-S6A-Table_S6A_Gene_expression_analysis_-_Random_genes_used_as_negative_control
Caption: 14 genes from GWAS of eye, hair, and skin coloration, hereafter called “color genes” (**Supplementary Table 6B**)  Gene expression analysis—Color genes used as negative control  Click here for additional data file
Genes (21): CBFB KLHL34 FNDC8 OR5D13 PACC1 LCE5A CERKL TNIP1 PTCD1 GREM1 GDF2 ASPM SIGMAR1 FZD10 ELAVL2 LENEP C8orf33 FBXW11 ASAH1 HTR3C GPS2
